Gene lists read by software from the paper's tables and supplementary files (Rummagene). Names were converted to human gene symbols, whatever the organism studied; row order is not kept.

Genes (19): ATP1A2, ATP1A3, CACNA1A, CACNB4, CHRNA4, DEPDC5, ECHS1, GCH1, KCNA1, KCNA2, KCNMA1, PNKD, PRRT2, SCN2A, SCN8A, SLC16A2, SLC1A3, SLC2A1, TBC1D24
Column: fneur-12-648031.nxml--Gene
Caption: showing how certain gene mutations can manifest with paroxysmal dyskinesia, episodic ataxia and/or epilepsy (**Table 1**)  Phenotypic clues in select neurogenetic syndromes associated with paroxysmal neurological symptoms [modified from Silveira-Moriyama et al. (1)]PRRT2SCN8ADEPDC5CHRNA4SLC16A2PNKDATP1A3ATP1A2KCNMA1SLC2A1ECHS1TBC1D24GCH1PARKINACDY5KCNA1CACNA1ACACNB4SLC1A3SCN2AKCNA2

Paper: PMC8021799
